Paper: PMC6372295
Gene lists read by software from the paper's tables and supplementary files (Rummagene). Names were converted to human gene symbols, whatever the organism studied; row order is not kept.

Column: can-13-896.nxml--Metabric
Caption: treatments, in addition to the currently approved drugs in a high proportion of patients (**Table 1**)  Top 15 altered genes described in several breast cancer genomic projects (data retrieved from cbioportal.org)GeneTP53PIK3CATTNCDH1HMCN1MUC16PTENCSMD3RYR1KMT2CASTN1DMDDNAH5HUWE1OBSCN
Genes (15): AHNAK, DNAH5, MUC16, AHNAK2, KMT2D, DNAH11, TP53, GATA3, PIK3CA, CDH1, USH2A, SYNE1, MAP3K1, KMT2C, DNAH2

Column: can-13-896.nxml--Broad_Institute_Samples
Genes (15): MDN1, RB1, ATR, COL6A3, TTN, PIK3CA, MYO3A, TP53, UBR5, PTEN, SYNE1, LRP2, ZNF142, ADGRG4, USH2A

Column: can-13-896.nxml--TCGA_Provisional
Genes (15): MUC2, MUC16, AKT1, KMT2C, RYR3, HMCN1, TTN, AGRN, PIK3CA, ADAMTS7, FLG, DMD, RYR2, SRRM2, TP53

Column: can-13-896.nxml--The_Mestastatic_Breast_Cancer_Project
Genes (15): PIK3CA, CDH1, MAP3K1, MUC16, SYNE1, DST, TTN, KMT2C, FSIP2, STAB2, TP53, NCOR1, BIRC6, GATA3, CSMD1

Column: can-13-896.nxml--Unnamed_8
Genes (15): USH2A, KMT2C, MUC12, RYR2, GATA3, PIK3CA, SYNE1, CDH1, MAP3K1, FLG, MUC4, MUC16, NCOR1, TTN, TP53

Column: can-13-896.nxml--Unnamed_10
Genes (15): PKHD1L1, MUC16, PIK3CA, FRAS1, TP53, OBSCN, USH2A, GATA3, RYR3, HMCN1, TTN, DNAH6, MAP3K1, ESR1, RYR2

Column: can-13-896.nxml--Unnamed_12
Genes (15): DNAH5, OBSCN, TP53, RYR1, KMT2C, ASTN1, DMD, HUWE1, PTEN, CSMD3, TTN, MUC16, PIK3CA, HMCN1, CDH1
